Paper: PMC10905673
Gene lists read by software from the paper's tables and supplementary files (Rummagene). Names were converted to human gene symbols, whatever the organism studied; row order is not kept.

Column: cd-23-0486_supplementary_table_s3_suppst3.xlsx-Supplementary_Table_S3-DHX9-signature
Genes (89): PTPN22 IL12RB1 CXCR3 CYP1A1 CD74 CCL2 CCL13 IRF5 TACR3 GZMB SOD2 APOM IL10 RRAD FGF18 CA2 IRF8 PDLIM3 IRF4 ITGB2 IL4 ACHE FCGR2B FASLG IL18 PRKCG TRAT1 CD8B IL11 STAB1 CD8A CLCN2 MYD88 LCP2 TLR7 F2 CD79A ICOSLG SLC6A12 HMOX1 CCR2 IL2RG CD2 IL6 IGSF6 CCL19 SPI1 TLR8 TCHH GCH1 GAL CRTAM ICAM1 CXCL13 LIF FGR EREG ONECUT1 CFP CD96 NCF4 TRIM15 IL13 OAS2 NOS2 CD80 ITGAL PTPRD CXCL2 IL15 FOSB CD3D IL1B FOS DHX58 GZMA RASGRP1 ZBTB20 NKX2-5 CD1D TNF EGFR CD14 CCL7 INHBA ATF3 GCNT1 NCR1 HLA-DMB
